Source: Rummagene, which extracts columns of genes from supplementary tables. Genes are given as human symbols even where the study used another organism, and not in the table's order.

Genes (348): IGFBP6, RHOD, EMP1, INPP5D, TNFRSF10A, ELF3, ACER2, CYTH4, HRNR, ASTN2, ANK1, BEND3, WDR76, LOC102724560, SLC9D1, GALNT5, SRA1, EFCAB6, DCLK2, FLG, ANG, LAMA3, CAV1, NME1, PDZD2, XPC, GMNN, AMPD3, ZNF704, HBEGF, MYEOV, SEC14L2, CHD9NB, EPHA2, TNFRSF10B, BCL2L1, GBE1, PGF, KRT15, ASNS, CLSPN, TCEA3, TXNDC12, TNFRSF10D, TRIML2, NOP2, LRRCC1, SYBU, ARHGAP18, CCDC90B, ISCU, HACD3, IQCN, FRMPD2, TAP1, FAM120C, TOB1, FOSL2, HSPA4L, PTPRE, POLH, SLC1A4, SDC4, TMEM40, EPHB3, FDXR, MSH6, OBI1, ZNF92, TRIAP1, WEE1, CDIP1, RGS20, TSPAN13, LRRC20, ABCA12, ZNF367, HES2, DRAM1, PHF13, AKR1B10, NECTIN4, MYB, RGS16, BRCA1, STOX1, KCNQ1, HOXB8, IER5, KCNK6, SCNN1A, EPS8L2, CYFIP2, HSPB8, INPP1, GINS3, RNF144A, PPP4R3A, ARRDC4, KRT32, RIMS4, KLHL22, LPAR1, LMO4, MORC2, SFN, BTG2, TSLIG3C, CXCR2, ABHD4, KDM4B, DDA1, SLC12A4, BANK1, RMI2, ACTA2, TINAGL1, CPA4, ZFP36L2, EPN3, ZMAT3, NDUFAF8, SLC30A1, KRCC1, INKA2, PTP4A1, HECA, BAX, GASK1B, LACC1, GCA, LOXL4, ATP8A1, DUSP5, SESN1, TNFRSF10C, MACROD1, BRIP1, KCNS3, EFNB1, NLRP1, PLK2, MYO1D, C1orf116, ATG12, COL5A1, CEL, DNAAF3, MCM6, MKLN1, TIGAR, TMEM63B, ADORA2B, SCO2, GLCE, NOL6, FEN1, AEN, YBX3, CHAF1A, TMSB15A, ST3GAL6, SERPINB5, TP53I3, PTAFR, EHD2, FAM111B, CAV2, PRDM1, HOXA13, IMPA2, COL12A1, DHRS3, CD82, DUSP11, E2F2, KRT19, HOXB4, CYP4F3, LMNA, TANK, SERTAD2, FRMD5, AGA, FHL2, ATF4, ORMDL3, PIGX, TCP11L1, STK17A, SESTD1, GJB4, NOD1, FER1L6, HKDC1, OSBPL3, S100A2, NEU1, SYTL3, RRM2B, PRKN, EBI3, GPR87, ADAMTS16, PTCHD4, NTPCR, MICALL1, PRKX, ESRP2, NOL3, PLCL2, KRTAP2-3, PLD6, RAP2B, MORN4, GNG4, MEAK7, WASF3, RPL22L1, ASCC3, EFCAB10, CCNE2, CD24, SFXN3, PLK3, CLN8, SH2D3A, LAMC1, ICMT, KIAA1217, BLOC1S2, SLC45A3, FBXO22, FOSL1, RAD51, GDA, MNS1, PPM1D, USP15, CLIC4, AVPI1, APOBEC3C, METTL8, PI4K2A, KLLN, SESN2, CMBL, ADM, ITGA3, CYSRT1, PHLDA3, STRADB, DDB2, MINDY3, MAN2A1, TEP1, DCP1B, S100A11, PEG10, TMEM68, BCAR3, CDCA7, UBTF, SUSD6, ZNF79, TAGLN, TP53INP1, CCNB1IP1, MUC19, PHYHIP, ELAPOR1, RPS27L, PRKAB1, C11orf68, BARD1, MDM2, ORC1, SLCO1B3, AMZ2, CTSH, KLHDC7A, CASP8AP2, UNG, MKX, GJB5, GJB3, RINL, MBOAT1, GALNT12, GPN2, PPME1, TMEM132B, DUSP14, PSMC4, IRAG2, EZR, RNF19B, CCDC77, TIFA, DGCR8, TGFA, ZNF443, SULF2, CDKN1A, DGKA, UBC, DYNLT1, LYPD6, FUCA1, FHDC1, NADSYN1, BCOR, PTGES, HADH, MMD, CLYBL, ALDH1A3, AXL, TICRR, OLFM1, MCC, IL17RB, FAS, BNIP3, ZGRF1, DDIT4, ANKRA2, LAMB3, CCND1, PROCR, WNT16, CCDC86, BTBD19, PDLIM5, MR1, GADD45A, PSTPIP2, IQGAP2, HACD4, DNAI3, BLCAP, EBF4, CMIP, ZNF273, HYPK, TRAF4, SYTL4, PON2
Column: 12885_2024_12316_MOESM2_ESM.xlsx-Oxali_IC50_24h-ENSG_ID

Genes (346): XPC, SYTL4, MYEOV, GMNN, EHD2, BLOC1S2, MYB, CASP8AP2, ELF3, WDR76, ASTN2, TICRR, DCLK2, BAX, ZNF367, HSPA4L, MKLN1, PTPRE, DDIT4, GALNT12, BRIP1, ICMT, NME1, KLLN, YBX3, TINAGL1, TGFA, ISCU, HACD4, OSBPL3, NOP2, ZNF273, WEE1, C11orf68, MEAK7, GASK1B, SYBU, PSMC4, AVPI1, CMBL, FUCA1, ADM, BEND3, KCNS3, S100A2, SEC14L2, PPM1D, MBOAT1, TAGLN, DUSP14, GINS3, ACER2, ZGRF1, OBI1, GJB4, RGS20, EPN3, PGF, DCP1B, ANG, TNFRSF10A, CCNB1IP1, TP53I3, OLFM1, PROCR, KIAA1217, NDUFAF8, USP15, HKDC1, CAV2, FHL2, S100A11, RAP2B, CCND1, MACROD1, HRNR, MORC2, CCNE2, TRAF4, FBXO22, SCNN1A, PTAFR, TMEM40, ESRP2, COL12A1, NOL6, GPR87, PHLDA3, AXL, KRCC1, INKA2, KRTAP2-3, KRT19, WNT16, SLC12A4, ZNF92, SDC4, HACD3, SESN1, PTCHD4, HBEGF, PLCL2, FAS, ATP8A1, EPHA2, TSLIG3C, ASCC3, MMD, APOBEC3C, FEN1, PRKN, MCC, SFXN3, MSH6, GALNT5, MCM6, GJB3, LAMC1, NOD1, LYPD6, DNAAF3, IER5, CCDC77, TCEA3, ADAMTS16, FOSL1, SESN2, TRIML2, POLH, CLN8, SLC9D1, RHOD, CLIC4, FER1L6, CD24, UBC, SLC45A3, DHRS3, BANK1, RMI2, IGFBP6, LRRCC1, NLRP1, KLHL23, MDM2, EFNB1, STRADB, BNIP3, BTG2, DNAI3, TNFRSF10D, HOXB8, GBE1, ZFP36L2, KDM4B, PRKAB1, FLG, TRIAP1, PLD6, AMPD3, NECTIN4, PRDM1, NTPCR, PLK2, C1orf116, GPN2, MINDY3, PPP4R3A, PTP4A1, ATG12, HADH, CLYBL, DUSP11, MKX, DDB2, ZNF79, UBTF, CMIP, ELAPOR1, TMSB15A, HYPK, PON2, ST3GAL6, FAM111B, EPHB3, FRMD5, NADSYN1, AGA, PTGES, IMPA2, BCOR, CYFIP2, ALDH1A3, FRMPD2, CEL, LMNA, DGKA, ZNF443, BARD1, GDA, E2F2, TOB1, ORC1, SLC1A4, DRAM1, SUSD6, MICALL1, PLK3, MNS1, DDA1, ABCA12, ORMDL3, RNF144A, EBF4, TIFA, PPME1, RPS27L, ZMAT3, EBI3, CDIP1, MR1, PDLIM5, PHYHIP, BLCAP, PIGX, TCP11L1, RPL22L1, CAV1, DYNLT1, CDCA7, EMP1, CDKN1A, CHAF1A, RGS16, CYP4F3, TIGAR, TSPAN13, GCA, METTL8, PDZD2, DUSP5, TMEM132B, LAMA3, CYTH4, PRKX, CTSH, SULF2, KCNK6, FDXR, TXNDC12, TEP1, EFCAB10, GADD45A, TMEM68, RRM2B, PHF13, CPA4, KRT32, HES2, KRT15, SYTL3, SRA1, ARHGAP18, AKR1B10, MORN4, TNFRSF10C, ATF4, CCDC86, INPP1, DGCR8, CXCR2, STK17A, LPAR1, IL17RB, SESTD1, KCNQ1, ADORA2B, AEN, ABHD4, ITGA3, TNFRSF10B, FOSL2, SLC30A1, IQCN, ACTA2, ZNF704, SCO2, AMZ2, WASF3, EZR, LRRC20, MAN2A1, IRAG2, KLHDC7A, TMEM63B, EPS8L2, PSTPIP2, GJB5, ANK1, BRCA1, BCL2L1, HOXB4, SERTAD2, RAD51, IQGAP2, RIMS4, NEU1, PEG10, COL5A1, FHDC1, CCDC90B, UNG, GLCE, LMO4, ANKRA2, BTBD19, CLSPN, HSPB8, EFCAB6, TAP1, PI4K2A, CYSRT1, KLHL22, SFN, LOXL4, SLCO1B3, BCAR3, ASNS, GNG4, SERPINB5, TANK, TP53INP1, FAM120C, HOXA13, SH2D3A, MYO1D, STOX1, CD82, LAMB3, INPP5D, ARRDC4, RINL, MUC19, RNF19B, LACC1, HECA
Column: 12885_2024_12316_MOESM2_ESM.xlsx-Oxali_IC50_24h-symbol

Paper: PMC11092100
